Paper: PMC3371397
Gene lists read by software from the paper's tables and supplementary files (Rummagene). Names were converted to human gene symbols, whatever the organism studied; row order is not kept.

Column: v1.xml-Table_1-Gene_probe
Genes (12): RARB, FHIT, CASR, TP73, RASSF1, ESR1, PRKN, MLH1, VHL, CTNNB1, CASP8, APC

Column: v1.xml-Table_1-Gene_probe_1
Genes (13): ATM, CD27, PTEN, DAPK1, TNFRSF1A, CDK6, CD44, CDKN2B, CDKN1B, CADM1, CREM, CDKN2A, GSTP1

Column: v1.xml-Table_1-Gene_probe_2
Genes (12): BCL2, MLH3, CDH1, KLK3, CDH13, BRCA1, TIMP3, PAH, HIC1, CHFR, BRCA2, TSC2
